Paper: PMC12897655
Source: Rummagene, which extracts columns of genes from supplementary tables. Genes are given as human symbols even where the study used another organism, and not in the table's order.

Column: ijms-27-01156.nxml-Table_2-Gene
Genes (15): STAT3 DAAM1 TLR3 FOXA2 FYCO1 SLC6A20 RAB7A LRRC15 TPCN2 DNMT1 SFTPD IFNAR1 TET2 MUC5B IL6
